Gene lists read by software from the paper's tables and supplementary files (Rummagene). Names were converted to human gene symbols, whatever the organism studied; row order is not kept.

Genes (33): ACTB, ALG13, ANKRD11, BRCA2, CACNA1A, CEP290, CHD2, COL11A2, DEPDC5, DNMT3A, DSG2, FMR1, GNAS, GRIN2A, MECP2, MITF, MSH6, MYT1L, NPR2, NPRL3, PAX3, PCDH19, PTEN, SCN1A, SCN2A, SLC2A1, SLC6A8, SMC1A, ST6GALNAC4, STXBP1, SYNGAP1, TSEN54, WDR45
Column: 41436_2021_1153_MOESM3_ESM.xlsx-therapeutic_consequences-SNV_gene
Caption: We modified CEBM levels to include logical clinical deduction and marked such accordingly (Supplement **3**)  Supplement 3 - genotype phenotype correlation and therapy

Genes (36): ACTB, ALG13, ANKRD11, ARX, ASXL3, CEP290, CHD2, DEPDC5, DYNC1H1, EEF1A2, EIF3F, FMR1, GATAD2B, GDI1, GNAS, GNB1, KCNB1, KDM5A, MECP2, MYT1L, NPRL3, PAX3, PTEN, SCN1A, SCN2A, SLC2A1, SLC6A8, SMARCC2, SMC1A, STXBP1, SYNGAP1, TANC2, TFE3, TSEN54, WDR45, WDR62
Column: 41436_2021_1153_MOESM2_ESM.xlsx-Gen_DG-Gene
Caption: karyotyping revealed three individuals with causative numerical or structural aberrations among the 150 probands (**2**)  Supplement 2 - clinical case data

Genes (48): ACTB, ALG13, ANKRD11, ARID1B, ARX, ASXL3, BRCA2, CEP290, CHD2, COL11A2, CUX1, DEPDC5, DNMT3A, DSG2, DYNC1H1, EEF1A2, EIF3F, GATAD2B, GDI1, GNAS, GNB1, GRIN2A, IGF1R, KCNB1, KDM5A, MECP2, MITF, MYT1L, NPR2, NPRL3, PAFAH1B1, PAX3, PCDH19, PTEN, SCN1A, SCN2A, SLC2A1, SLC6A8, SMARCC2, SMC1A, STXBP1, SYNGAP1, TANC2, TFE3, TRPM1, TSEN54, WDR45, WDR62
Column: 41436_2021_1153_MOESM2_ESM.xlsx-SNV-indel-Gene
Caption: karyotyping revealed three individuals with causative numerical or structural aberrations among the 150 probands (**2**)  Supplement 2 - clinical case data

Paper: PMC8354852
